Paper: PMC5640240 (part 3 of 5)
Source: Rummagene, which extracts columns of genes from supplementary tables. Genes are given as human symbols even where the study used another organism, and not in the table's order.

Column: ppat.1006668.s013.xlsx-EP400_ChIP_shEP400-1-GeneSymbol
Genes (2193): AADAT, AARS1, AARS2, ABCA2, ABCA3, ABCD4, ABCE1, ABHD18, ABL2, ABRACL, ABRAXAS1, ACACA, ACAD9, ACADM, ACADVL, ACAT2, ACBD5, ACBD7, ACIN1, ACLY, ACSF2, ACSL1, ACTB, ACTL6A, ACTL6B, ACTL8, ACTR1A, ACTR2, ACTR3, ACVR2B, ADAM11, ADAM15, ADAM17, ADAR, ADAT3, ADD1, ADD2, ADGRA2, ADGRG5, ADH5, ADISSP, ADK, ADM2, ADNP, ADNP2, ADRA2B, ADRA2C, ADSL, AFF4, AFMID, AGFG2, AGPAT1, AGPAT2, AHCYL1, AHSA1, AJUBA, AK2, AK4, AKAIN1, AKAP5, AKIP1, AKIRIN1, AKR1A1, ALDH1B1, ALDH2, ALDH3A2, ALDH6A1, ALDH7A1, ALG10B, ALG3, ALG8, ALG9, ALKBH2, ALYREF, AMMECR1L, AMOTL1, ANKLE2, ANKRD10, ANKRD17, ANKRD27, ANKRD39, ANKS6, ANO8, ANO9, ANP32A, ANP32B, ANP32E, ANXA7, AP1M2, AP1S1, AP1S2, AP1S3, AP3B1, AP3M1, APBA2, APEH, APEX1, APLN, APOL2, APOO, APP, ARCN1, AREL1, ARG2, ARHGAP19, ARHGAP33, ARHGAP4, ARHGAP9, ARHGDIA, ARHGEF19, ARHGEF25, ARID1A, ARID1B, ARK2C, ARL5A, ARL5B, ARNT, ARPC1A, ARPC4, ARPP19, ARRB2, ARV1, ASAH1, ASAP1, ASB1, ASCC3, ASNS, ASPM, ATAD2, ATAT1, ATF5, ATF6B, ATF7, ATIC, ATL3, ATOH1, ATP11A, ATP13A3, ATP1A3, ATP1B1, ATP23, ATP2A2, ATP2C1, ATP5F1B, ATP5F1C, ATP5IF1, ATP5MC1, ATP5MC2, ATP5MC3, ATP5ME, ATP5MF, ATP5MK, ATP5PF, ATP6AP1, ATP6V0A2, ATP6V1G1, ATP7A, ATP8B2, ATP9A, ATPAF2, ATXN2L, ATXN7L3, ATXN7L3B, AUP1, AURKA, AURKB, B3GALT5, B3GNT4, B4GALNT1, B4GALNT3, B4GALNT4, B4GALT2, B4GALT5, BACH1, BAG1, BAG2, BAZ1A, BAZ1B, BAZ2B, BCAP31, BCKDHA, BCL11A, BCL2, BCL2L2, BCL7C, BCL9, BCS1L, BDH1, BEND3, BEX2, BEX3, BKGD, BLTP2, BMP2K, BMP7, BMP8A, BMPR1A, BMPR2, BOD1, BOK, BPNT1, BRD8, BRF2, BRIP1, BRIX1, BRSK1, BRSK2, BSPRY, BTBD7, BTD, BTG2, BUB1B, BZW1, C12orf56, C12orf57, C17orf58, C19orf12, C1QBP, C1orf159, C3orf18, C4orf46, C5orf24, C6orf120, C6orf141, C6orf62, C8orf82, CA9, CABLES2, CACNA2D1, CACYBP, CAD, CADM2, CADM4, CALM1, CALM3, CALR, CALU, CAMK2N2, CANX, CAPN1, CAPN15, CAPRIN1, CAPZA1, CARD10, CARD8, CARM1, CARMIL1, CARMIL2, CARS2, CASP2, CBFA2T2, CBFA2T3, CBLL1, CBS, CBX5, CBX6, CC2D1A, CCDC112, CCDC28B, CCDC47, CCDC71L, CCDC77, CCDC85B, CCDC88C, CCL19, CCNA2, CCNB1, CCNE1, CCNF, CCNJ, CCNK, CCNL2, CCNT1, CCT2, CCT3, CCT5, CCT6A, CD151, CD200, CD276, CD63, CD83, CDC123, CDC20, CDC25C, CDC27, CDC42, CDC42BPG, CDC42SE1, CDC50A, CDC6, CDCA3, CDCA4, CDCA7, CDCA8, CDH24, CDK12, CDK16, CDK2, CDK2AP1, CDK4, CDK5RAP2, CDK5RAP3, CDK8, CDS2, CELF3, CELF4, CENPB, CENPF, CENPK, CENPO, CENPV, CEP104, CEP170, CEP57, CEP78, CEP95, CERS6, CFAP298, CFL1, CFLAR, CHAC2, CHAF1B, CHCHD2, CHD1L, CHD7, CHD9, CHDH, CHEK1, CHLSN, CHMP1B, CHMP5, CHRNA3, CHRNA5, CHRNB4, CHTF18, CHTOP, CILK1, CIMIP2C, CIP2A, CKAP2, CKAP5, CKB, CKMT1A, CKMT1B, CKS1B, CLASRP, CLDN5, CLDN7, CLEC18C, CLIC1, CLNS1A, CLPP, CNBP, CNNM1, CNOT2, CNOT6, CNOT9, CNPPD1, CNPY1, CNPY2, CNPY3, CNTRL, CNTROB, COCH, COL18A1, COL9A2, COLGALT1, COMMD9, COMT, COMTD1, COPS5, COQ9, CORO1C, CORO7, COX10, COX15, COX5A, COX5B, COX6A1, COX7A2, COX7B, COX7C, COX8A, COXFA4, CPAP, CPD, CPE, CPLX1, CPNE1, CPSF1, CPSF3, CPSF6, CRAMP1, CRCP, CREBL2, CRELD2, CRHR1, CRYZ, CSDE1, CSNK1G2, CSNK2B, CSRP1, CSRP2, CST3, CSTF1, CSTF3, CTC1, CTDP1, CTDSP1, CTNNA1, CTPS2, CTR9, CTSH, CTTN, CTXN1, CUEDC2, CUL3, CUTA, CWF19L1, CXADR, CYB5D1, CYBA, CYBC1, CYC1, CYP51A1, CYTH1, DAGLB, DAND5, DAXX, DAZAP1, DBF4B, DBN1, DBNDD1, DCAF11, DCAF13, DCAF16, DCAF5, DCAF7, DCHS1, DCLRE1C, DCPH1, DCTN2, DCTPP1, DCUN1D5, DCXR, DDA1, DDHD1, DDI2, DDR1, DDX19A, DDX39A, DDX3X, DDX5, DDX51, DDX55, DDX6, DEDD, DENND1B, DENND4B, DENND5A, DENR, DEPDC1B, DERA, DERL2, DESI1, DFFA, DGKE, DHCR7, DHFR, DHFR2, DHPS, DHRS13, DHRS7, DHTKD1, DHX15, DHX33, DHX9, DICER1, DIP2A, DIPK1B, DKC1, DLAT, DLG1, DLG3, DLG5, DLGAP5, DLL4, DMC1, DNA2, DNAAF5, DNAJB6, DNAJB9, DNAJC9, DNM1, DNMT3A, DOCK10, DOCK7, DONSON, DPF2, DPM3, DPP3, DPP7, DPP9, DPY19L2, DPY19L3, DRC3, DRP2, DSCAM, DSCC1, DSTN, DTD1, DTYMK, DUSP1, DUSP11, DUSP2, DUSP7, DUT, DVL2, DVL3, DYNC1H1, E2F2, E2F3, E2F4, E2F8, EBP, EBPL, ECD, ECE2, ECI1, EDEM1, EDRF1, EFNA2, EFS, EHMT1, EHMT2, EI24, EID2, EIF1AD, EIF2B3, EIF2B4, EIF2S3, EIF4E, EIF4EBP1, EIF5, EIF5A, ELAC2, ELAPOR2, ELAVL3, ELK1, ELK4, ELOVL1, ELOVL5, EMC10, EMC2, EMD, EML3, EMSY, ENDOG, ENO1, ENO2, ENO3, ENOPH1, ENOSF1, ENTR1, ENTREP3, EP400, EPB41L4A, EPCAM, EPS8, EPS8L1, ERCC6L, ERGIC2, ERH, ERLIN1, ERO1A, ESD, ESPL1, ESRP1, ESRP2, ESYT1, ETF1, ETS2, ETV6, EVL, EXOC2, EXOC3L1, EXOC7, EXOSC2, EXOSC8, EXTL2, EYS, EZH1, EZH2, F12, FABP5, FADS1, FADS2, FAF2, FAM107B, FAM162A, FAM217B, FAM219B, FAM220A, FAM221A, FAM222B, FAM32A, FAM3A, FAM89B, FAM8A1, FANCA, FANCD2, FANCE, FANCG, FANCL, FAR1, FASN, FBL, FBLN7, FBN3, FBXL19, FBXL20, FBXO30, FBXO46, FBXO9, FCGRT, FDPS, FGGY, FHDC1, FHIP1A, FHL2, FHOD1, FIRRM, FITM1, FKBP1A, FKBP4, FKBP7, FKBP9, FLAD1, FLNA, FLOT1, FLOT2, FLRT1, FLVCR1, FN3K, FNBP4, FNDC10, FNDC3A, FNIP2, FOXE1, FOXM1, FOXN2, FOXO4, FOXRED2, FRAS1, FRAT2, FSCN1, FUBP1, FUCA2, FUS, FUT4, FUT9, FXN, FYTTD1, FZD6, FZD9, G2E3, GABARAP, GABRB3, GADD45G, GAL3ST1, GALK2, GALNT11, GALNT13, GALNT7, GANAB, GAPDH, GART, GAS2L1, GATAD1, GATD3, GCAT, GDI1, GDI2, GEMIN8, GET3, GFM1, GFM2, GID4, GIGYF1, GINS1, GINS2, GJC1, GLA, GLCE, GLOD4, GMEB1, GMPR2, GMPS, GNB1L, GNG4, GNG5, GNG8, GNL3, GNL3L, GNPDA1, GNPNAT1, GOSR1, GOT2, GPAM, GPANK1, GPATCH8, GPBP1L1, GPCPD1, GPD2, GPHN, GPI, GPM6B, GPR137, GPR143, GPR180, GPR3, GPRASP1, GPT2, GPX1, GRIN2D, GRK2, GRK5, GRK6, GRM2, GRPEL1, GRPEL2, GRSF1, GSK3A, GSPT1, GSR, GSTA4, GSTO1, GSTP1, GTF2A1, GTF2H3, GTF2I, GTF3C2, GTF3C6, GTPBP2, H1-10, H2AX, H2AZ2, HARS1, HARS2, HAS3, HASPIN, HAUS1, HAUS5, HAUS6, HAX1, HCFC1, HCN3, HDAC1, HDAC2, HDAC4, HDAC6, HDAC9, HDGF, HDHD5, HEBP2, HECTD2, HEPACAM2, HERPUD2, HES4, HIGD1A, HIGD2A, HILPDA, HINT1, HMG20A, HMGA1, HMGB3, HMGN1, HMGN3, HMGXB4, HMOX2, HNRNPA0, HNRNPA1, HNRNPC, HNRNPDL, HNRNPH1, HNRNPK, HNRNPL, HNRNPR, HNRNPU, HNRNPUL1, HNRNPUL2, HOOK1, HOOK2, HOXA4, HOXC4, HOXC9, HOXD3, HOXD4, HOXD8, HPDL, HPS4, HRAS, HRH3, HSBP1, HSD11B2, HSD17B1, HSD17B10, HSD17B12, HSD3B7, HSF4, HSP90AB1, HSP90B1, HSPA5, HSPA8, HSPA9, HSPB1, HSPD1, HSPE1, HYAL2, HYOU1, IAH1, IARS1, ICMT, IDH1, IDH3G, IFIT5, IFRD2, IFT80, IGF1R, IGF2BP3, IGSF9B, IKZF4, IL17RB, ILDR2, ILF2, ILF3, IMPDH1, INCENP, ING4, INHBE, INIP, INO80E, INPP5K, INPPL1, INSM1, INTS10, INTS2, INTS3, INTS4, IP6K2, IPO5, IPO8, IPO9, IPPK, IQCB1, IQGAP1, IQGAP3, IREB2, IRF2, IRF2BP1, IRGQ, IRS1, ISL1, ISLR2, ISOC2, ISY1, ITGB1, ITGB3BP, ITPRIPL1, IVNS1ABP, JAM3, JMJD6, JPT1, JUN, JUND, KALRN, KANSL1L, KARS1, KAT6A, KCMF1, KCNA3, KCNG2, KCNH5, KCNH7, KCNH8, KCNQ1, KCTD20, KCTD3, KDELR1, KDELR2, KDM1A, KDM2B, KHSRP, KIAA0232, KIAA0586, KIAA1191, KIAA1549, KIF14, KIF15, KIF18B, KIF1C, KIF20A, KIF22, KIF23, KIF26A, KIF2A, KIF2C, KIF5C, KIFC1, KISS1R, KLC1, KLC2, KLF15, KLHDC3, KLHL15, KLHL21, KLHL24, KMT2E, KNTC1, KPNA1, KPNA3, KPNA5, KPNA6, KPNB1, KRABD2, KRI1, KRIT1, KRTCAP2, KYAT3, L2HGDH, L3MBTL4, LAMA5, LAMTOR3, LAPTM4A, LAPTM4B, LARGE2, LARP1, LARP1B, LARP4, LARS1, LBR, LCOR, LDB1, LDHA, LDHB, LDLR, LENG8, LEPROT, LGALS3BP, LHX2, LIG3, LIMD2, LIMK1, LIMS1, LIN28B, LIN52, LINGO3, LIX1L, LLGL2, LMAN1, LMBR1L, LMNB1, LMNB2, LONP1, LOXL1, LOXL3, LRFN5, LRP10, LRP12, LRP5, LRP6, LRRC3, LRRC40, LRRC41, LRRC45, LRRC47, LRRC59, LRRC8B, LRRC8D, LRRCC1, LSM2, LSM7, LSS, LTAP1, LTN1, LY6G5B, LYPD6, LYPLA1, LYPLA2, LYRM7, LYSMD1, LZTR1, LZTS1, LZTS2, LZTS3, M6PR, MACO1, MACROH2A1, MACROH2A2, MAGOHB, MAGT1, MAL2, MAML1, MAML3, MAN2A1, MAN2A2, MANEAL, MANF, MANSC1, MAP1B, MAP1LC3A, MAP1S, MAP3K11, MAP3K14, MAP3K5, MAP4K2, MAP4K4, MAP7D1, MAP7D2, MAPK13, MAPK3, MAPK6, MAPKAPK5, MAPT, MARCHF1, MARCHF3, MARCKS, MARCKSL1, MARVELD2, MARVELD3, MAST1, MAT2A, MATR3, MAVS, MAZ, MB21D2, MBD6, MBLAC2, MBNL1, MBNL2, MBTD1, MCAT, MCCC2, MCFD2, MCM2, MCM4, MCM6, MCM7, MCM8, MCMBP, MCRIP2, MDC1, MDK, MDM2, ME2, MED12, MED16, MED21, MED22, MED24, MEF2D, MEGF10, MELTF, MEMO1, MEN1, MEST, METAP2, METTL16, METTL26, METTL3, METTL4, METTL5, MEX3A, MEX3B, MEX3C, MEX3D, MFNG, MFSD2A, MGAT1, MGAT4B, MGST3, MIB1, MICAL1, MICAL3, MICOS10, MIEF1, MIGA1, MIMS1, MINDY1, MINDY2, MIS18A, MIS18BP1, MKI67, MLF2, MLLT10, MLLT11, MLST8, MMGT1, MMS22L, MOB3A, MOGS, MORF4L2, MOV10, MPV17, MPZL1, MRAP2, MRE11, MRI1, MRPL11, MRPL12, MRPL17, MRPL19, MRPL20, MRPL3, MRPL30, MRPL34, MRPL35, MRPL37, MRPL42, MRPL47, MRPL51, MRPS16, MRPS33, MRPS34, MRTFB, MSH6, MSL2, MSL3, MT1F, MT1X, MT2A, MTA1, MTA2, MTCH1, MTCH2, MTCL2, MTCL3, MTERF4, MTHFD1, MTMR4, MTNAP1, MTPAP, MTREX, MTRF1L, MVK, MXD1, MXD3, MXD4, MXRA8, MYCL, MYD88, MYH10, MYL12A, MYL6, MYL6B, MYO15A, MYO19, MYO5A, MZT2B, N4BP2L2, NAA25, NAA38, NAA40, NAA60, NABP2, NACC1, NADK2, NAE1, NAIF1, NAPA, NARF, NAT10, NAT9, NAV1, NBEAL2, NBPF1, NCAPD2, NCAPD3, NCAPG, NCAPG2, NCAPH, NCBP1, NCS1, NDC1, NDC80, NDE1, NDFIP2, NDRG3, NDUFA2, NDUFA6, NDUFAB1, NDUFAF6, NDUFAF8, NDUFB10, NDUFB8, NDUFS1, NDUFS2, NDUFS5, NDUFV2, NECTIN1, NEK4, NELL2, NEMP1, NET1, NEURL1, NFASC, NFIA, NFIB, NFIC, NFXL1, NFYA, NHP2, NIBAN2, NINL, NIPSNAP1, NIPSNAP2, NIT2, NKAPD1, NLGN2, NLN, NME1, NME2, NME3, NME4, NMNAT2, NMRAL1, NMU, NNT, NOL4L, NOLC1, NONO, NOP10, NOTUM, NPAT, NPEPPS, NR2F6, NR4A1, NRBP2, NREP, NRM, NRP1, NSD1, NSD2, NSMCE4A, NSUN4, NSUN5, NT5C, NTAN1, NTRK1, NUAK1, NUDT3, NUDT5, NUF2, NUFIP2, NUMA1, NUP205, NUP58, NUP88, NUS1, OCIAD2, OCLN, ODC1, OGFOD1, OGT, ORC1, ORC2, ORC6, OS9, OSBP2, OSBPL9, OSGEP, OTUB1, OTULINL, OXCT1, OXCT2, OXSR1, P3H4, P4HB, PA2G4, PACSIN2, PAFAH1B2, PAFAH1B3, PAICS, PAK2, PAN3, PANX1, PAQR4, PAQR8, PARM1, PARP4, PATJ, PATZ1, PAX5, PBK, PBX2, PC, PCBD2, PCBP1, PCDHGC3, PCLAF, PCNP, PCNX4, PCSK1, PCSK6, PCSK7, PCYT2, PDAP1, PDCD11, PDHA1, PDIA3, PDIA4, PDIA5, PDIA6, PDIK1L, PDK1, PDS5A, PDSS1, PDXDC1, PEG10, PEG3, PET100, PEX5L, PFAS, PFKM, PFKP, PFN1, PFN2, PGAM1, PGAM5, PGAP6, PGD, PGK1, PGM1, PGP, PGPEP1, PHACTR4, PHB2, PHC2, PHETA2, PHF10, PHF12, PHF19, PHF20, PHF23, PHF6, PHGDH, PHKB, PHLDB1, PHLPP2, PHTF2, PIAS3, PICALM, PIGB, PIGM, PIGN, PIGW, PIK3C2A, PILRB, PIMREG, PISD, PITPNA, PITPNM2, PKN1, PLA2G12A, PLAUR, PLCB3, PLD2, PLEKHA3, PLEKHA7, PLEKHB2, PLEKHG2, PLEKHG4B, PLEKHO1, PLIN2, PLK1, PLK4, PLP2, PLPP6, PLS1, PLXNB1, PM20D2, PMAIP1, PMF1, PNPT1, PODXL2, POFUT4, POGK, POGLUT1, POLA2, POLD3, POLE, POLE2, POLH, POLR2D, POLR2E, POM121, POM121C, POMK, POP1, POU3F2, POU4F1, POU4F3, PPA1, PPA2, PPARD, PPAT, PPFIA3, PPFIBP1, PPHLN1, PPIA, PPIB, PPIL1, PPIP5K1, PPIP5K2, PPM1B, PPM1L, PPP1R14B, PPP2R5D, PPP2R5E, PPP3R1, PPP6R1, PPRC1, PQBP1, PRC1, PRCC, PRDM13, PRDX1, PRDX2, PRDX4, PRDX5, PRELID2, PRELID3A, PRELID3B, PRICKLE3, PRKAG2, PRKAR2A, PRKCSH, PRKD3, PRMT1, PRMT2, PRMT3, PRMT6, PROSER1, PRP4K, PRPF19, PRPF4, PRPSAP1, PRR11, PRR12, PRR14, PRR15L, PRRC2A, PRSS8, PSAT1, PSMA1, PSMA2, PSMA3, PSMA4, PSMA5, PSMA6, PSMA7, PSMB2, PSMB3, PSMB6, PSMC3, PSMD11, PSMD2, PSMD5, PSME1, PSME2, PSME3, PSRC1, PTBP1, PTCD3, PTGES2, PTPN9, PTPRF, PTPRK, PTPRS, PTTG1, PUS3, PVR, PWWP2A, PXMP4, PYCR1, QSOX1, QSOX2, QTRT2, R3HDM1, R3HDM4, RAB13, RAB1B, RAB23, RAB25, RAB29, RAB34, RAB39A, RAB3D, RAB3IP, RAB5A, RAB5B, RAB6A, RAB8A, RAB9A, RAC3, RACGAP1, RAD18, RAD51D, RAD54L, RAN, RASA1, RASA2, RASA4, RASD2, RAVER1, RBBP4, RBBP5, RBBP9, RBFA, RBL1, RBM10, RBM12, RBM14, RBM15B, RBM3, RBM39, RBM4, RBM6, RBMS2, RBMX, RBMXL1, RBX1, RCC1, RCC2, RCOR2, RDH11, RDH13, REC8, RECQL4, RELN, REPIN1, RFC1, RFC2, RFX5, RFX7, RGS3, RHBDD1, RHBDD3, RHOA, RHOT2, RIC8A, RIMOC1, RIMS2, RIOX1, RNASEH1, RNASEH2A, RNF130, RNF145, RNF146, RNF20, RNF34, RNF44, RO60, ROCK2, RP2, RPF2, RPL22L1, RPP25, RPRD1A, RPS6KA4, RPS6KB2, RRAGC, RREB1, RRM1, RRM2, RRN3, RRP36, RSAD1, RTL6, RTL8A, RTL8B, RUSC1, RUSC2, RWDD4, S1PR2, SACK1D, SAE1, SALL2, SAMD1, SAMD10, SANBR, SAPCD2, SARNP, SAXO5, SBK1, SCAI, SCAMP5, SCD, SCG3, SCMH1, SCNN1A, SCP2, SCPEP1, SCRIB, SDC1, SDF2L1, SEC23IP, SEC24A, SEC24C, SEC31A, SEC61A1, SEC63, SECISBP2L, SECTM1, SEH1L, SELENOF, SELENOI, SELENOM, SELENON, SEMA4C, SEMA6A, SEMA6D, SENP7, SEPHS2, SEPSECS, SEPTIN11, SEPTIN3, SERF2, SERINC2, SET, SETD1A, SETD3, SETD6, SF1, SF3A3, SF3B1, SF3B4, SFPQ, SFXN1, SFXN2, SFXN4, SGMS1, SH2B3, SH2D2A, SH3BP2, SHD, SHPK, SIAH2, SIGIRR, SIGMAR1, SIK2, SINHCAF, SIX5, SKA3, SKP2, SLC11A2, SLC12A8, SLC16A7, SLC18B1, SLC19A1, SLC19A2, SLC24A2, SLC25A11, SLC25A12, SLC25A15, SLC25A19, SLC25A23, SLC25A29, SLC25A36, SLC25A40, SLC26A6, SLC27A4, SLC2A1, SLC2A4RG, SLC35A4, SLC35B1, SLC35B2, SLC35H1, SLC36A4, SLC37A4, SLC38A5, SLC39A1, SLC39A10, SLC39A6, SLC43A2, SLC43A3, SLC46A3, SLC49A4, SLC4A2, SLC4A7, SLC5A6, SLC68A1, SLC6A6, SLC75A1, SLC7A6, SLC8A2, SLC9B2, SLCO4A1, SLIRP, SMAD5, SMARCA4, SMARCAD1, SMARCC1, SMARCC2, SMARCD1, SMARCE1, SMPD2, SMPDL3B, SMS, SMTN, SNAP23, SNAPC3, SNN, SNRNP200, SNRNP40, SNRPA, SNRPA1, SNRPB, SNRPD1, SNRPD2, SNRPD3, SNRPF, SNRPG, SNTB2, SNW1, SNX1, SNX10, SNX22, SNX4, SOX4, SP4, SPAG5, SPART, SPATA13, SPC24, SPC25, SPCS1, SPCS3, SPHK1, SPIN4, SPINT1, SPOPL, SPPL2A, SPPL2B, SPPL3, SPRYD4, SRC, SRCAP, SRD5A3, SREBF1, SREBF2, SREK1IP1, SRF, SRP9, SRPK1, SRPRA, SRRT, SRSF1, SRSF10, SRSF12, SRSF2, SRSF3, SRSF4, SRSF7, SRSF8, SSBP1, SSR2, SSR3, SSR4, SSRP1, SSU72, ST3GAL1, ST6GALNAC4, ST8SIA3, STAG2, STARD4, STEAP3, STIM2, STIP1, STMN2, STRN3, STT3A, STT3B, STX10, STX17, STX2, STXBP3, STXBP4, STYXL1, SULT1A1, SUMF2, SUMO2, SUMO3, SUN2, SUOX, SUSD1, SUV39H2, SYAP1, SYCP2L, SYDE2, SYN2, SYNCRIP, SYNE2, SYNGR1, SYNJ2BP, SYP, SYPL1, SYT7, TAC3, TAF5, TAF9B, TAGLN2, TAOK2, TAP2, TAPBP, TARBP1, TARDBP, TASOR, TBC1D1, TBC1D16, TBC1D22A, TBC1D24, TBC1D25, TBC1D2B, TBC1D30, TBC1D5, TBC1D9B, TBCC, TBCK, TC2N, TCEAL8, TCEANC2, TCERG1, TCF3, TCF4, TCIRG1, TCOF1, TCP1, TDP1, TDRKH, TELO2, TENT5A, TERF1, TET1, TEX261, TFAP4, TFDP2, TFE3, TFRC, TGFBR3, TGIF2, THAP12, THAP7, THBS3, THOC5, THYN1, TIA1, TIAL1, TIGD3, TIGD5, TIMCC, TIMM17B, TIMM50, TIMM8B, TIPRL, TK1, TKT, TLCD1, TLCD3B, TM7SF3, TMED10, TMED2, TMED8, TMEM120B, TMEM123, TMEM138, TMEM145, TMEM151B, TMEM165, TMEM178B, TMEM205, TMEM216, TMEM219, TMEM237, TMEM238, TMEM267, TMEM268, TMEM62, TMEM63C, TMEM94, TMEM97, TMEM9B, TMOD2, TMPO, TMSB10, TMSB15A, TMTC4, TMUB1, TNFAIP1, TNFAIP2, TNPO1, TNPO3, TNRC6B, TNS3, TOM1L1, TOMM20, TOMM40, TOP2B, TOP6BL, TOPBP1, TOR1A, TOR4A, TP53, TP53BP2, TP53INP1, TP53RK, TPGS2, TPI1, TPM1, TPM3, TPM4, TPMT, TPP2, TPR, TPX2, TRA2A, TRA2B, TRABD, TRAF2, TRAF4, TRAF7, TRAM1, TRIM13, TRIM25, TRIM27, TRIM33, TRIM59, TRIM65, TRIM8, TRIP10, TRIP11, TRIP13, TRIQK, TRIT1, TRMT11, TROAP, TRPA1, TRPM7, TSEN15, TSPAN12, TSPAN14, TSPO, TSR3, TTC13, TTC17, TTC19, TTC39C, TTC5, TTC7A, TTK, TTLL7, TTYH3, TUB, TUBA1A, TUBA1B, TUBA1C, TUBB, TUBB3, TUBB4B, TUBB8, TUBE1, TUBGCP3, TUBGCP4, TULP3, TWSG1, TXLNA, TXNDC16, TXNL4A, TYRO3, TYSND1, U2AF2, UBA1, UBA6, UBAP2L, UBE2C, UBE2D4, UBE2E1, UBE2G2, UBE2I, UBE2K, UBE2M, UBE2Q2, UBE2S, UBE2T, UBE4A, UBE4B, UBFD1, UBL4A, UBL5, UBP1, UBTD2, UBTF, UCK2, UCKL1, UCP2, UFC1, UFD1, UFSP2, UGDH, UGGT1, UHMK1, UHRF1, ULK1, ULK3, UNC119B, UNC13B, UNC79, UQCC6, UQCRH, UQCRQ, USP3, USP4, USP43, USP45, USP48, UTP14A, UTP18, VAMP3, VAMP4, VASP, VAT1, VEGFB, VGF, VIPAS39, VKORC1, VPS13A, VPS26B, VPS35, VPS36, VPS45, VPS51, VPS52, VPS53, VPS72, VSTM2B, VWA1, WASF2, WDFY1, WDFY2, WDHD1, WDR12, WDR33, WDR6, WDR75, WDR76, WDR77, WDR82, WDTC1, WEE1, WIPF1, WIZ, WSB1, WSB2, WTAP, WWP1, XBP1, XPO1, XPO5, XPO6, XPO7, XPOT, XPR1, XRCC3, XRCC5, XRCC6, XYLB, XYLT2, YAE1, YIPF3, YIPF6, YOD1, YWHAQ, YWHAZ, YY2, ZBED3, ZBED4, ZBTB1, ZBTB12, ZBTB22, ZBTB39, ZBTB45, ZBTB46, ZBTB7A, ZBTB7B, ZBTB8B, ZBTB9, ZC2HC1A, ZC3H12C, ZC3HAV1, ZC3HAV1L, ZDHHC15, ZDHHC18, ZDHHC6, ZDHHC9, ZFAND4, ZFP14, ZFP36L2, ZFP62, ZFP91, ZFTA, ZGRF1, ZHX3, ZMYM3, ZMYM4, ZMYM6, ZMYND8, ZNF106, ZNF114, ZNF121, ZNF142, ZNF146, ZNF154, ZNF165, ZNF197, ZNF207, ZNF215, ZNF219, ZNF248, ZNF250, ZNF253, ZNF254, ZNF260, ZNF3, ZNF300, ZNF318, ZNF320, ZNF326, ZNF35, ZNF362, ZNF394, ZNF398, ZNF41, ZNF43, ZNF444, ZNF469, ZNF473, ZNF486, ZNF496, ZNF511, ZNF512, ZNF512B, ZNF521, ZNF532, ZNF544, ZNF548, ZNF551, ZNF561, ZNF562, ZNF579, ZNF587, ZNF589, ZNF592, ZNF598, ZNF616, ZNF621, ZNF623, ZNF626, ZNF627, ZNF646, ZNF652, ZNF660, ZNF664, ZNF668, ZNF689, ZNF7, ZNF71, ZNF737, ZNF74, ZNF771, ZNF772, ZNF783, ZNF784, ZNF791, ZNF793, ZNF8, ZNF81, ZNF821, ZNF827, ZPR1, ZSCAN29, ZSWIM4, ZWILCH
